Paper: PMC10168006
Source: Rummagene, which extracts columns of genes from supplementary tables. Genes are given as human symbols even where the study used another organism, and not in the table's order.

Column: v1.xml-TABLE_7-Mapped_Gene
Genes (8): CACNA1A, HLA-DRA, HMGA2, KAT6B, KCNQ1, PRC1, SNTB1, TCF7L2
